Paper: PMC7458311
Source: Rummagene, which extracts columns of genes from supplementary tables. Genes are given as human symbols even where the study used another organism, and not in the table's order.

Column: pone.0238295.s002.xlsx-S2_Table-Unnamed_4
Caption: in multiple individuals, a total of 129 true positives were identified (Fig 1 and **S2 Table**)  All true positive variants.(XLSX)  Click here for additional data file
Genes (13): NBN, ATM, TP53, CHEK2, PTEN, BRCA1, BRIP1, STK11, PALB2, RAD51C, BARD1, CDH1, BRCA2

Column: pone.0238295.s001.xlsx-S1_Table-Unnamed_1
Caption: gene was calculated using DepthOfCoverage tool within the GATK (v.3.4–46) and ranged from 408X-970X (**S1 Table**)  Summary of coverage for the fourteen assessed genes from the B.O.P. panel.(XLSX)  Click here for additional data file
Genes (14): NBN, BRIP1, RAD51C, PALB2, CDH1, BARD1, STK11, TP53, BRCA1, BRCA2, ATM, CHEK2, PTEN, RAD51D
